Source: Rummagene, which extracts columns of genes from supplementary tables. Genes are given as human symbols even where the study used another organism, and not in the table's order.

Genes (9): KL PTH1R PHEX VDR GALNT3 FGF23 CYP27B1 SLC34A3 DMP1
Column: v1.xml-Table_1-Gene

Paper: PMC4777331
